Paper: PMC9498618
Gene lists read by software from the paper's tables and supplementary files (Rummagene). Names were converted to human gene symbols, whatever the organism studied; row order is not kept.

Column: genes-13-01553.nxml--Unnamed_12
Caption: 10−6 were expressed more in the ApoA1 treatment group than in the control group (**Table 4**)  Differentially expressed genes at the significant loci for ApoA1 in the Gene Expression Omnibus GSE53201 databaseCCL20PTGS2TNIP3SLC7A2VCAM1TNFAIP6CYP1A1DLL4SDF2L1TNIP1TNFRSF9
Genes (5): APOB, CELSR2, GCKR, NECTIN2, ZPR1
